Source: Rummagene, which extracts columns of genes from supplementary tables. Genes are given as human symbols even where the study used another organism, and not in the table's order.

Genes (10): C12orf57, C2, C3, C4A, C5, C6, C7, C9, HMX1, RLN2
Column: main.nxml-Table_1-Sample_number

Paper: PMC11137540
